Paper: PMC3158544
Source: Rummagene, which extracts columns of genes from supplementary tables. Genes are given as human symbols even where the study used another organism, and not in the table's order.

Column: 1472-6904-11-9.nxml--Concentration
Caption: evaluated, the results of assays performed on different days did not significantly differ (Table **6**)  ANOVA of the between-day precision of assays using VancomycinC1C2C3C4C5C6
Genes (5): C4A C5 C6 C3 C2
